Paper: PMC7286582
Source: Rummagene, which extracts columns of genes from supplementary tables. Genes are given as human symbols even where the study used another organism, and not in the table's order.

Column: v1.xml-Table_6-PLVC-AIC
Genes (5): AFAP1L2 CEP126 PSG5 RREB1 TDRD1

Column: v1.xml-Table_6-Unnamed_4
Genes (5): AFAP1L2 CEP126 KARS1 PZP RREB1
